Gene lists read by software from the paper's tables and supplementary files (Rummagene). Names were converted to human gene symbols, whatever the organism studied; row order is not kept.

Genes (9): ARG1, ARG2, ASS1, BCL11A, KLF10, NOS1, NOS2, PDE7B, TOX
Column: pgpm-10-261.nxml--HU
Caption: A full list of genes involved in response to HU is listed in **Table 1**  Genes/polymorphisms involved in response to HU and leading to alterations in pain perceptionCYP2D6COMTOPRM1ABCB1UGT2B7TLR4

Genes (6): ABCB1, COMT, CYP2D6, OPRM1, TLR4, UGT2B7
Column: pgpm-10-261.nxml--Unnamed_3
Caption: A full list of genes involved in response to HU is listed in **Table 1**  Genes/polymorphisms involved in response to HU and leading to alterations in pain perceptionCYP2D6COMTOPRM1ABCB1UGT2B7TLR4

Paper: PMC5656342
